Source: Rummagene, which extracts columns of genes from supplementary tables. Genes are given as human symbols even where the study used another organism, and not in the table's order.

Genes (6): CST7 EBI3 IL12B IL18RAP MMP25 SUCNR1
Column: 12974_2024_3119_MOESM1_ESM.docx-1-Gene_symbol

Paper: PMC11088181
